Paper: PMC8806629
Source: Rummagene, which extracts columns of genes from supplementary tables. Genes are given as human symbols even where the study used another organism, and not in the table's order.

Column: KBIE_12_1982846.nxml--Protein_name
Caption: by different genes or by alternative splicing, adding more complexity to the AP complexes (**Table 1**)  The identified AP complexesγ1G2ADAP1B1AP1M1AP1-mu2, HSMU1B, MU-1B, MU1B, mu2AP1S1DC22, MRX59, MRXS21, MRXS5, MRXSF, PGS, SIGMA1BPSORS15, sigma1CαAAP2B1AP2M1AP2S1δAP3B1DEE48, EIEE48, NAPTBAP3M1AP47B, CLA20, P47BAP3S1AP3S3, sigma3bεap4b1AP4M1AP4S1ζAP5B1AP5M1AP5S1
Genes (15): AP1S1, AP1B1, AP2M1, AP5S1, AP3S1, AP1G2, AP1M1, AP4S1, AP3M1, AP5M1, AP4M1, AP5B1, AP3B1, AP2B1, AP2S1
